Paper: PMC6913779
Source: Rummagene, which extracts columns of genes from supplementary tables. Genes are given as human symbols even where the study used another organism, and not in the table's order.

Column: v1.xml-Table_1-Gene; v1.xml-Table_3-Unnamed_1
Genes (53): PTGS2, AGTR1, CXCL8, CCR2, IL18, IL6, F2, CYP3A5, CD28, PTPRO, UGT2B7, IL2, IL3, CCL5, TP53, NFKB1, MTHFR, CD86, VEGFA, IL1B, ABCB1, IL17F, PDCD1, UGT1A9, IL4, ITGB3, PTPN22, HLA-G, CCL2, TLR4, IRF5, MBL2, CCR5, AIFM1, TGFB1, CYP2E1, NFATC2, NFKBIA, FCN2, FCGR2A, EPHX2, F5, IL10, IMPDH2, CTLA4, IL2RB, ICAM1, TNF, IL4R, STAT4, TLR3, IMPDH1, HLA-DOA
